Gene lists read by software from the paper's tables and supplementary files (Rummagene). Names were converted to human gene symbols, whatever the organism studied; row order is not kept.

Genes (24): GFAP LGI4 NTRK1 NF2 CLDN19 S100B BAG3 NGFR TST AGR2 ITGB4 PRX LAMC1 ART3 POU3F1 SEPTIN9 ASPA OLIG1 NDRG1 BCAS1 MAG CTHRC1 MPZ NPY
Column: wjon-17-06-872-s007.docx-0-gene_symbol

Genes (22): MATN2 GFRA3 CNP SOX10 CADM4 RXRG PMP22 ALDOC EGFL8 NRN1 TAGLN SEMA3B CD82 SCN7A BCHE KCNA1 CRYAB GPR37L1 STMN1 APOD PLP1 CMTM5
Column: wjon-17-06-872-s007.docx-0-gene_symbol_1

Genes (45): EFNA4 ARHGEF25 EMB SEMA6C VAX1 EDN1 DSCAM EFNA3 PGRMC1 ARX CNTN1 TUBB3 SEMA4F SEMA4B DCC EFNA1 SEMA6B SEMA3A PLEKHG4B EFNB1 B3GNT2 B4GAT1 EFNA5 CDH4 CDK5 CSF1R ECE1 TTC8 GDF7 EDNRA HDAC6 DLX5 CNTN4 DAG1 EFNB2 TBR1 SEMA3C EFNA2 CHN1 CHL1 LYPLA2 EDN3 UNC5D SEMA4D DVL1
Column: wjon-17-06-872-s008.docx-0-gene_symbol

Genes (45): MYCBP2 EPHA4 FGF8 EFNB3 EPHB2 CYFIP1 HMCN2 CYFIP2 GDNF NPTN EPHB6 GBX1 USP33 CNTN6 GFRA3 FYN ATOH7 GATA3 FOXD1 PLEKHG4 SEMA3D EGR2 GBX2 ALCAM PALLD EPHB3 NFASC FLRT2 EXT1 UNC5B EPHA3 FLRT3 MEGF8 EPHA5 CELSR3 EPHB1 GAP43 ETV1 ERBB2 GLI2 EPHA8 FOXG1 GLI3 EPHA7 EVX1
Column: wjon-17-06-872-s008.docx-0-gene_symbol_1

Paper: PMC13773632
